Source: Rummagene, which extracts columns of genes from supplementary tables. Genes are given as human symbols even where the study used another organism, and not in the table's order.

Genes (93): ADAR, B2M, BST2, C1S, CASP1, CASP8, CCRL2, CD47, CD74, CMPK2, CMTR1, CNP, CSF1, CXCL10, DDX60, DHX58, EIF2AK2, ELF1, EPSTI1, GBP2, GBP4, GMPR, HELZ2, HERC6, HLA-C, IFI27, IFI30, IFI35, IFI44, IFI44L, IFIH1, IFIT2, IFIT3, IFITM1, IFITM2, IFITM3, IL15, IL4R, IL7, IRF1, IRF2, IRF7, IRF9, ISG15, ISG20, LAMP3, LAP3, LGALS3BP, LPAR6, LY6E, MOV10, MVB12A, MX1, NCOA7, NMI, NUB1, OASL, OGFR, PARP12, PARP14, PARP9, PLSCR1, PNPT1, PROCR, PSMA3, PSMB8, PSMB9, PSME1, PSME2, RIPK2, RNF31, RSAD2, RTP4, SAMD9, SAMD9L, SELL, SLC25A28, SP110, STAT2, TAP1, TDRD7, TMEM140, TRAFD1, TRIM14, TRIM21, TRIM25, TRIM26, TRIM5, TXNIP, UBA7, UBE2L6, USP18, WARS1
Column: 12935_2022_2703_MOESM3_ESM.docx-0-Gene
Caption: MAIT cells from patients with aGVHD (n = 4), patients without aGVHD (n = **3**)  Additional file 3: Hub genes of each enriched gene set

Genes (94): ADAR, B2M, BATF2, BST2, C1S, CASP1, CASP8, CCRL2, CD47, CD74, CMPK2, CMTR1, CNP, CSF1, CXCL10, DDX60, DHX58, EIF2AK2, ELF1, EPSTI1, GBP2, GBP4, GMPR, HELZ2, HERC6, HLA-C, IFI27, IFI30, IFI35, IFI44, IFI44L, IFIH1, IFIT2, IFIT3, IFITM1, IFITM2, IFITM3, IL15, IL4R, IL7, IRF1, IRF2, IRF7, IRF9, ISG15, ISG20, LAMP3, LAP3, LGALS3BP, LPAR6, LY6E, MOV10, MVB12A, MX1, NCOA7, NMI, NUB1, OASL, OGFR, PARP12, PARP14, PARP9, PLSCR1, PNPT1, PROCR, PSMA3, PSMB8, PSMB9, PSME1, PSME2, RIPK2, RNF31, RSAD2, RTP4, SAMD9, SAMD9L, SELL, SLC25A28, SP110, STAT2, TAP1, TDRD7, TMEM140, TRAFD1, TRIM14, TRIM21, TRIM25, TRIM26, TRIM5, TXNIP, UBA7, UBE2L6, USP18, WARS1
Column: 12935_2022_2703_MOESM3_ESM.docx-1-Gene
Caption: MAIT cells from patients with aGVHD (n = 4), patients without aGVHD (n = **3**)  Additional file 3: Hub genes of each enriched gene set

Genes (31): CD274, CMPK2, CXCL10, DDX60, DDX60L, EPSTI1, GBP1, HERC5, IFI16, IFI44, IFI44L, IFIH1, IFIT1, IFIT2, IFIT3, IFIT5, IFITM1, MX1, OAS1, OAS2, OASL, RIGI, RSAD2, RTP4, SAMD9, SAMD9L, STAT1, TNFSF10, TRIM22, USP18, ZC3HAV1
Column: 12935_2022_2703_MOESM3_ESM.docx-2-Gene
Caption: MAIT cells from patients with aGVHD (n = 4), patients without aGVHD (n = **3**)  Additional file 3: Hub genes of each enriched gene set

Genes (31): ADA, AIRE, BLNK, BTK, CD19, CD3D, CD3E, CD4, CD40, CD40LG, CD79A, CD8A, CD8B, CIITA, DCLRE1C, ICOS, IKBKG, IL2RG, IL7R, JAK3, LCK, PTPRC, RAG1, RFX5, RFXANK, RFXAP, TAP1, TAP2, TNFRSF13C, UNG, ZAP70
Column: 12935_2022_2703_MOESM3_ESM.docx-3-Gene
Caption: MAIT cells from patients with aGVHD (n = 4), patients without aGVHD (n = **3**)  Additional file 3: Hub genes of each enriched gene set

Genes (33): ADA, AICDA, AIRE, BLNK, BTK, CD19, CD3D, CD3E, CD4, CD40, CD40LG, CD79A, CD8A, CD8B, CIITA, DCLRE1C, ICOS, IKBKG, IL2RG, IL7R, JAK3, LCK, PTPRC, RAG1, RFX5, RFXANK, RFXAP, TAP1, TAP2, TNFRSF13B, TNFRSF13C, UNG, ZAP70
Column: 12935_2022_2703_MOESM3_ESM.docx-4-Gene
Caption: MAIT cells from patients with aGVHD (n = 4), patients without aGVHD (n = **3**)  Additional file 3: Hub genes of each enriched gene set

Genes (541): AANAT, ABCA5, ABCC3, ABRAXAS2, ACCS, ACKR1, ACVR1C, ADCY4, ADGRD1, ADGRF3, AEBP1, AGAP6, AGFG1, AHCYL1, AHI1, AHSP, ALAS2, ALDH18A1, ALDH3B1, ALDOC, AMFR, AMOT, ANKH, ANKRD6, ANXA3, ANXA6, AOAH, APOBEC3A, AREG, ARG1, ARHGEF16, ARHGEF7, ASB6, ATP6V1E2, ATP8B4, AVL9, AVPI1, B3GALT6, BAK1, BASP1, BLVRB, BNC2, BNIP3L, BPGM, BRDT, BRICD5, C10orf90, C11orf21, C16orf54, C1QTNF6, C22orf15, C2CD2, CA1, CA2, CA3, CA4, CACNA1E, CAPN10, CATSPERB, CAVIN2, CCDC150, CCDC9, CCHCR1, CCL3L3, CCL4, CCR6, CD163, CD177, CD244, CD248, CDA, CDADC1, CDC20, CDC6, CDH24, CDH4, CDHR1, CDKN1A, CDKN2A, CELSR1, CEP290, CEP97, CGN, CH25H, CHD1, CHPF, CHPT1, CIART, CLDN12, CLDN19, CLEC16A, CLHC1, CLSPN, CNOT4, CNTF, COL12A1, COL6A2, COQ8B, CPPED1, CRAT, CREBL2, CRY2, CRYBG1, CRYBG2, CSF2, CSF3R, CSNK1D, CSRNP1, CTTN, CWF19L2, CXXC5, CYGB, DBN1, DCAF12, DCHS1, DDHD2, DDIAS, DDX3Y, DEFA3, DGKK, DGKQ, DKK2, DKK3, DLG2, DLGAP5, DLL1, DLX4, DMWD, DNAJB1, DNAJC5, DNMT3L, DOP1A, DPP4, DSCAML1, DSE, DYNLT3, E2F6, EBF4, EDC4, EEF2, EFCAB12, EFHD1, EHBP1L1, EHF, EIF5A2, ELF4, ENPP7, EPAS1, EPB42, EPHX4, ESAM, ESYT1, ESYT2, ETFDH, F7, FAM135A, FAM229B, FBXO27, FBXO34, FCAR, FECH, FEM1B, FGF9, FGFR4, FHIP2A, FKBP9, FLNA, FLT4, FNDC4, FRK, FRMD8, FUBP3, FZD3, GAL3ST4, GDPD5, GEN1, GIMAP7, GIPC2, GIT1, GLUL, GPA33, GRHL1, GSR, GUCY1B1, GYPA, GYPB, GZMB, H1-2, H2BC8, HBA1, HBA2, HBB, HBD, HBM, HBQ1, HDGFL3, HELLS, HERC5, HES4, HFE, HLA-DRB1, HNRNPUL2, HP, HPS3, HSF4, HSH2D, ID3, IFI27, IFIT1B, IGSF8, IKZF4, IL1R2, IL2RB, IL33R, ING2, INSIG2, IQCC, IRF8, IRS2, ISG15, ISG20, JAG2, JAKMIP1, JAML, JMJD7, KANK2, KCNMA1, KCNV2, KDF1, KDM5C, KDSR, KIAA1549, KIAA2013, KIF1A, KIF20B, KIR2DL3, KIR3DL1, KLF1, KLF8, KLRD1, KRT73, L1TD1, LAMA1, LCNL1, LDLRAP1, LEMD2, LETM2, LGALS2, LIX1L, LMTK1, LOC102724594, LPIN1, LRG1, LRRC46, LSR, LTBP2, LTF, LUZP1, LYRM7, M6PR, MAN2A2, MAP2, MAP2K6, MARCHF1, MATN1, ME1, MED12L, MED19, MELTF, MGAM2, MGST1, MIS18BP1, MN1, MOAP1, MOB3B, MPP1, MPP2, MREG, MS4A1, MS4A7, MSANTD4, MST1, MYH7B, MYL4, MYO10, MYO18B, MYO3B, MYOF, NAB2, NAGA, NAP1L3, NCF4, NEK5, NFAM1, NFE2, NHERF2, NLRP12, NLRP2, NNT, NPDC1, NPTN, NR2F6, NR3C2, NRF1, NSG1, NTN4, OASL, ODAD1, OGN, OLFM1, OMD, OPRL1, OR1D4, OR2W3, OR4D11, ORMDL3, OSGIN1, OSTM1, OTUD1, P2RY8, PAM, PBX4, PCDH9, PDCD1LG2, PDGFB, PDLIM5, PDZD7, PDZK1IP1, PEX19, PF4V1, PFKL, PFN2, PGLYRP1, PHYHD1, PIDD1, PIEZO2, PIM3, PITPNM1, PJVK, PKDCC, PKIB, PLD3, PLEKHG3, POLDIP2, PPBP, PPL, PPM1F, PPP1R2C, PRELP, PRKAR1A, PRKAR2B, PRKG2, PRNP, PROB1, PROSER1, PRPF4, PRRT2, PSME4, PSPH, PTGFRN, PTGS1, PTP4A1, PTPN23, PXDC1, PXN, RAB15, RAB19, RAB20, RAB37, RAB40C, RAP1GAP, RAPGEF2, RASL10B, RBBP8, RBFOX2, RBM11, RBM15B, RCN3, RETREG2, RFX6, RGS1, RGS17, RHAG, RILP, RNASE2, ROR2, RPH3A, RSBN1L, RUNDC3A, RUNDC3B, RUSF1, S100A12, S100A8, S100A9, S100PBP, SAP30, SAT1, SCARB1, SCARF1, SCART1, SCGB3A1, SCML2, SCN1B, SCRN1, SDC1, SELENBP1, SELENOM, SELP, SEPTIN9, SERPIND1, SERPINE2, SFRP1, SFXN3, SIRPB2, SLC15A2, SLC16A10, SLC22A11, SLC22A17, SLC25A37, SLC25A39, SLC25A4, SLC35B2, SLC44A1, SLC44A3, SLC44A5, SLC4A1, SLC52A2, SLC66A3, SLF1, SLFNL1, SMAD5, SMC2, SMC4, SNCA, SNX9, SOAT2, SOCS3, SORBS3, SPRED2, SPRYD3, SPTA1, SPTB, SPTSSB, SSBP2, STAP2, STK40, STYK1, STYX, SULT1B1, SUMF1, SUN2, SYPL1, TAF2, TAMALIN, TCTN1, TDO2, TDRKH, TESC, TET1, TGM2, THBD, THOC1, THOP1, THRA, TIAL1, TIGD4, TLCD3A, TLDC2, TMEM109, TMEM156, TMEM158, TMEM176B, TMEM25, TMEM250, TMEM255A, TMPRSS9, TNF, TNFSF10, TNS1, TOP1, TP53I11, TPD52, TRIM10, TRIM54, TRIM58, TRMT2A, TSPO2, TSPYL4, TTC9, TTYH1, TUBB1, TUBB2A, TULP4, TWF1, UBALD2, UBL4A, UBXN6, UGDH, USP27X, VAT1, VAV3, VPS37C, VSIG2, VSIG4, WDHD1, WHAMM, WHRN, XAB2, XAF1, YBX3, YRDC, YY2, ZBED1, ZBP1, ZBTB22, ZCCHC8, ZFHX4, ZFP36L1, ZFYVE28, ZFYVE9, ZNF14, ZNF276, ZNF318, ZNF341, ZNF391, ZNF396, ZNF440, ZNF45, ZNF467, ZNF470, ZNF540, ZNF554, ZNF572, ZNF703, ZNF711, ZNF808, ZNF83, ZNF92, ZNRF3, ZSCAN18, ZSCAN25
Column: 12935_2022_2703_MOESM2_ESM.xlsx-aGVHD_vs_HC-ID
Caption: without aGVHD, and 698 genes between aGVHD patients and healthy controls at minimum log (**2**)  Additional file 2: List of differentially expressed gene in RNA-seq

Genes (546): AANAT, ABCA5, ABCC3, ABRAXAS2, ACCS, ACKR1, ACVR1C, ADCY4, ADGRD1, ADGRF3, AEBP1, AGAP6, AGFG1, AHCYL1, AHI1, AHSP, ALAS2, ALDH18A1, ALDH3B1, ALDOC, AMFR, AMOT, ANKH, ANKRD6, ANXA3, ANXA6, AOAH, APOBEC3A, AREG, ARG1, ARHGEF16, ARHGEF7, ASB6, ATP6V1E2, ATP8B4, AVL9, AVPI1, B3GALT6, BAK1, BASP1, BLVRB, BNC2, BNIP3L, BPGM, BRDT, BRICD5, C10orf90, C11orf21, C16orf54, C1QTNF6, C22orf15, C2CD2, CA1, CA2, CA3, CA4, CACNA1E, CAPN10, CATSPERB, CAVIN2, CCDC150, CCDC9, CCHCR1, CCL3L3, CCL4, CCR6, CD163, CD177, CD244, CD248, CDA, CDADC1, CDC20, CDC6, CDH24, CDH4, CDHR1, CDKN1A, CDKN2A, CELSR1, CEP290, CEP97, CGN, CH25H, CHD1, CHPF, CHPT1, CIART, CLDN12, CLDN19, CLEC16A, CLHC1, CLSPN, CNOT4, CNTF, COL12A1, COL6A2, COQ8B, CPPED1, CRAT, CREBL2, CRY2, CRYBG2, CSF2, CSF3R, CSNK1D, CSRNP1, CTTN, CWF19L2, CXXC5, CYGB, DBN1, DCAF12, DCHS1, DDHD2, DDIAS, DDX3Y, DEFA3, DGKK, DGKQ, DKK2, DKK3, DLG2, DLGAP5, DLL1, DLX4, DMWD, DNAJB1, DNAJC5, DNMT3L, DOP1A, DPP4, DSCAML1, DSE, DYNLT3, E2F6, EBF4, EDC4, EEF2, EFCAB12, EFHD1, EHBP1L1, EHF, EIF5A2, ELF4, ENPP7, EPAS1, EPB42, EPHX4, ESAM, ESYT1, ESYT2, ETFDH, F7, FAM135A, FAM229B, FBXO27, FBXO34, FCAR, FECH, FEM1B, FGF9, FGFR4, FHIP2A, FKBP9, FLNA, FLT4, FNDC4, FRK, FRMD8, FUBP3, FZD3, GAL3ST4, GDPD5, GEN1, GIMAP7, GIPC2, GIT1, GLUL, GPA33, GRHL1, GSR, GUCY1B1, GYPA, GYPB, GZMB, H1-2, HBA1, HBA2, HBB, HBD, HBM, HBQ1, HELLS, HERC5, HES4, HFE, HLA-DRB1, HNRNPUL2, HP, HPS3, HSF4, HSH2D, HYDIN, ID3, IFI27, IFIT1B, IGSF8, IKZF4, IL1R2, IL2RB, IL33R, ING2, INSIG2, IQCC, IRF8, IRS2, ISG15, ISG20, JAG2, JAKMIP1, JAML, JMJD7, KANK2, KCNMA1, KCNV2, KDF1, KDM5C, KDSR, KIAA1549, KIAA2013, KIF1A, KIF20B, KIR2DL3, KIR3DL1, KLF1, KLF8, KLRD1, KRT73, L1TD1, LAMA1, LCNL1, LDLRAP1, LEMD2, LETM2, LGALS2, LIX1L, LMTK1, LOC102724594, LPIN1, LRG1, LRRC46, LSR, LTBP2, LTF, LUZP1, LYRM7, M6PR, MAN2A2, MAP2, MAP2K6, MATN1, ME1, MED12L, MED19, MELTF, MGAM2, MGST1, MIS18BP1, MN1, MOAP1, MOB3B, MPP1, MPP2, MREG, MS4A1, MS4A7, MSANTD4, MST1, MT-ATP6, MT-CO1, MT-CO2, MT-CO3, MT-CYB, MT-ND1, MT-ND2, MT-ND5, MT-ND6, MYH7B, MYL4, MYO10, MYO18B, MYO3B, MYOF, NAB2, NAGA, NAP1L3, NCF4, NEK5, NFAM1, NFE2, NHERF2, NLRP12, NLRP2, NNT, NPDC1, NPTN, NR2F6, NR3C2, NRF1, NSG1, NTN4, OASL, ODAD1, OGN, OLFM1, OMD, OPRL1, OR1D4, OR2W3, OR4D11, ORMDL3, OSGIN1, OSTM1, OTUD1, P2RY8, PAM, PBX4, PCDH9, PDCD1LG2, PDGFB, PDLIM5, PDZD7, PDZK1IP1, PEX19, PF4V1, PFKL, PFN2, PGLYRP1, PHYHD1, PIDD1, PIEZO2, PIM3, PITPNM1, PJVK, PKDCC, PKIB, PLD3, PLEKHG3, POLDIP2, PPBP, PPL, PPM1F, PPP1R2C, PRELP, PRKAR1A, PRKAR2B, PRKG2, PRNP, PROB1, PROSER1, PRPF4, PRRT2, PSME4, PSPH, PTGFRN, PTGS1, PTP4A1, PTPN23, PXDC1, PXN, RAB15, RAB19, RAB20, RAB37, RAB40C, RAP1GAP, RAPGEF2, RASL10B, RBBP8, RBFOX2, RBM11, RBM15B, RCN3, RETREG2, RFX6, RGS1, RGS17, RHAG, RILP, RNASE2, ROR2, RPH3A, RSBN1L, RUNDC3A, RUNDC3B, RUSF1, S100A12, S100A8, S100A9, S100PBP, SAP30, SAT1, SCARB1, SCARF1, SCART1, SCGB3A1, SCML2, SCN1B, SCRN1, SDC1, SELENBP1, SELENOM, SELP, SERPIND1, SERPINE2, SFRP1, SFXN3, SIRPB2, SLC15A2, SLC16A10, SLC22A11, SLC22A17, SLC25A37, SLC25A39, SLC25A4, SLC35B2, SLC44A1, SLC44A3, SLC44A5, SLC4A1, SLC52A2, SLC66A3, SLF1, SLFNL1, SMAD5, SMC2, SMC4, SNCA, SNX9, SOAT2, SOCS3, SORBS3, SPRED2, SPRYD3, SPTA1, SPTB, SPTSSB, SSBP2, STAP2, STK40, STYK1, STYX, SULT1B1, SUMF1, SUN2, SYPL1, TAF2, TAMALIN, TCTN1, TDO2, TDRKH, TESC, TET1, TGM2, THBD, THOC1, THOP1, THRA, TIAL1, TIGD4, TLCD3A, TLDC2, TMEM109, TMEM156, TMEM158, TMEM176B, TMEM25, TMEM250, TMEM255A, TMPRSS9, TNF, TNFSF10, TNS1, TOP1, TP53I11, TPD52, TRIM10, TRIM54, TRIM58, TRMT2A, TSPO2, TSPYL4, TTC9, TTYH1, TUBB1, TUBB2A, TULP4, TWF1, UBALD2, UBL4A, UBXN6, UGDH, USP27X, VAT1, VAV3, VPS37C, VSIG2, VSIG4, WDHD1, WHAMM, WHRN, XAB2, XAF1, YBX3, YRDC, YY2, ZBED1, ZBP1, ZBTB22, ZCCHC8, ZFHX4, ZFP36L1, ZFYVE28, ZFYVE9, ZNF14, ZNF276, ZNF318, ZNF341, ZNF391, ZNF396, ZNF440, ZNF45, ZNF467, ZNF470, ZNF540, ZNF554, ZNF572, ZNF703, ZNF711, ZNF808, ZNF83, ZNF92, ZNRF3, ZSCAN18, ZSCAN25
Column: 12935_2022_2703_MOESM2_ESM.xlsx-aGVHD_vs_HC-GeneName
Caption: without aGVHD, and 698 genes between aGVHD patients and healthy controls at minimum log (**2**)  Additional file 2: List of differentially expressed gene in RNA-seq

Genes (836): AARS1, ABCC6, ABI3, ABRACL, ABTB2, ACAA2, ACO1, ACTG1, ADAM23, ADAMTS1, ADAMTS10, ADCY4, ADGRB2, ADGRG5, ADNP2, ADRA2B, AGAP3, AGAP6, AIF1, AJAP1, ALDH1A1, ALDH3B1, AMER1, ANKRD6, ANXA2R, AOAH, APBA2, APC2, APOBEC3C, APOBR, APOE, APOL1, AREG, ARHGAP12, ARHGEF16, ARHGEF2, ARID5A, ARRDC5, ASCL2, ASPH, ATF3, ATG16L1, ATG2B, ATOH8, ATP1B2, ATP2A1, ATP6V1D, ATP8A1, ATP8B4, ATRN, AVPI1, AZU1, B3GALT9, B3GLCT, BACH1, BANF1, BASP1, BATF, BCAS1, BCL2A1, BCL2L2, BCL6, BKGD, BLNK, BMI1, BNIP2, BOLA1, BRD1, BST2, C14orf119, C14orf93, C19orf84, C1GALT1C1, C1orf56, C3AR1, CA10, CACNA1F, CACNA2D2, CACNB1, CALHM2, CALY, CAMK2N1, CARD10, CARD16, CARD6, CBX4, CCDC142, CCDC146, CCDC150, CCDC163, CCDC167, CCDC17, CCDC18, CCL20, CCL28, CCL3L3, CCL4, CCL4L2, CCR1, CCR2, CCR5, CCR6, CCR8, CD14, CD160, CD1E, CD200R1, CD22, CD248, CD300E, CD300LF, CD5, CD52, CD69, CD70, CD86, CD93, CDA, CDC20, CDC42BPB, CDC42SE2, CDH13, CDH3, CDK17, CDK2AP2, CDK4, CDKN2A, CDKN2AIP, CEACAM21, CELSR1, CEMIP2, CENPV, CEP120, CEP128, CEP15, CFAP418, CFAP70, CFD, CH25H, CHI3L2, CHPF, CHRNB1, CIAO3, CILP, CISD1, CISD3, CISH, CITED4, CKAP4, CLEC12A, CLEC4E, CLIC2, CLP1, CMYA5, CNN3, CNPY4, COA3, COL6A1, COL9A2, COMMD4, CORO1B, CPNE7, CREB5, CRIP2, CRISPLD2, CRY2, CSF1, CST3, CTBP2, CTBS, CTH, CTNNB1, CTSC, CTU1, CUL4B, CUZD1, CX3CR1, CXCL2, CXCL3, CXCL8, CXCR6, CXorf65, CYP1B1, CYP27A1, CYP3A4, DAPK2, DBF4, DBN1, DBNDD1, DCAF12, DCPH1, DDAH2, DDHD2, DDX20, DDX3Y, DEGS2, DENND6A, DERL3, DGCR6, DHCR7, DHRS4, DHRS4L2, DKK3, DLL1, DMXL1, DNAJB1, DNAJC5, DNAL4, DNASE1, DPY19L2, DUSP10, DYNLL1, DYRK3, DYRK4, E2F6, EDAR, EDC4, EFHD1, EFNA1, EGR1, EGR2, EGR4, EIF1AY, EML5, ENG, ENPP1, EPB41L2, EPS8L2, ERCC6, ERMARD, ERMN, ERRFI1, ESRRA, ETNK2, ETV1, EXD2, F2R, F2RL2, F3, FAHD1, FAM111B, FAM153A, FAM169A, FAM20B, FAM53A, FANCA, FASLG, FBP1, FBXO27, FBXO33, FCER1G, FCGR3A, FCN1, FCRL1, FEM1B, FFAR2, FGFR3, FGR, FHIP1A, FHL3, FKBP7, FLT4, FN1, FNBP1L, FNDC3B, FNDC4, FOSB, FOSL1, FOSL2, FOXJ2, FPR1, FRK, FSCN1, FUT7, FZD3, FZD6, GABARAPL1, GAL3ST4, GALM, GALNT12, GBP1, GBP6, GDF7, GEN1, GFPT2, GGPS1, GIMAP1, GIMAP4, GIMAP6, GIMAP7, GIMAP8, GINS2, GLB1L, GNGT2, GPANK1, GPR15, GPR171, GPR83, GRHL1, GRN, GSPT2, GSTM1, GTF2H5, GZF1, GZMA, GZMB, GZMH, H1-10, H2BC12, H3C6, HBA2, HBB, HCK, HECTD2, HEG1, HES4, HGH1, HHAT, HID1, HIF1A, HK3, HLA-DPB1, HLA-DRA, HLA-DRB1, HLA-DRB5, HMGXB3, HMOX2, HNRNPH1, HNRNPUL2, HORMAD2, HSBP1L1, HSD11B1, HSPA1A, HSPA6, HTRA1, ICAM1, IER2, IER3, IFFO2, IFI27L2, IFI44L, IFIT1, IFIT5, IFITM3, IFNG, IGFBP3, IGFL2, IGSF6, IKZF3, IKZF4, IL12A, IL18, IL1B, IL1RN, IL23R, IL33R, IL3RA, IL4I1, IMPACT, ING2, INPP1, INVS, IPO5, IQSEC2, IRF3, IRF8, IRS2, ISOC2, ITGAD, ITM2C, JAG1, JAKMIP1, JPT1, KANK1, KANSL2, KCNIP2, KCNJ1, KCNQ3, KCTD11, KCTD12, KCTD21, KDM5B, KDM5C, KDM5D, KDM6A, KIF2C, KIR2DL3, KIR2DS4, KLF10, KLF11, KLF3, KLF6, KLHL7, KLRC1, KLRG1, KPTN, L3HYPDH, L3MBTL4, LAIR1, LAX1, LBH, LDHC, LDLR, LETM2, LGALS3BP, LIG4, LIMA1, LNX2, LOC102724594, LPAR5, LRG1, LRIF1, LRRC25, LRRC56, LRRC75B, LRRC8C, LRRK2, LRRN3, LSR, LTBR, LY86, LYZ, MAFB, MAMLD1, MAN2C1, MAP7D2, MARCKS, MBIP, MCAT, MCL1, MCM2, MCM6, MED12L, MEF2A, MEGF6, MEST, METRNL, MFGE8, MGST1, MICAL2, MID2, MIEF2, MIPOL1, MKKS, MMD, MMP19, MN1, MNDA, MOB3A, MOB3C, MOB4, MRM1, MRPL51, MRPS31, MSC, MSRB1, MTLN, MTM1, MUC1, MUC3A, MXI1, MYADM, MYCL, MYEOV, MYL9, MYO15A, MYOM2, NAA38, NACAD, NAP1L3, NAPB, NAPRT, NCAM1, NCF1, NCOA3, NDUFB3, NDUFB5, NEK3, NELL2, NFAM1, NFIL3, NKG7, NLGN3, NMNAT1, NOCT, NOP10, NPDC1, NPTXR, NR1D2, NR3C2, NRG1, NRP2, NT5E, NTN4, NUDT6, NUGGC, NUP42, ODAD1, OLR1, OPA3, OR10G2, OR4D11, ORC1, OSGIN2, OTUD1, P2RX1, P3H3, PACC1, PACSIN1, PADI2, PCDHGA4, PCED1B, PCSK1N, PDCD1LG2, PDE3B, PDE4B, PDE4D, PDE8A, PDP1, PDZD11, PDZD7, PDZD8, PEG10, PELI1, PER1, PEX1, PFKFB1, PFKFB3, PFKFB4, PFN2, PGBD1, PGF, PGLYRP1, PHF23, PHLDA1, PHLDB1, PHTF1, PHTF2, PIGA, PIK3IP1, PIK3R1, PILRA, PIM2, PKDCC, PKIB, PLAAT4, PLAU, PLBD1, PLCD3, PLCL1, PLCL2, PLEKHO2, PLXND1, PMVK, PNP, PNPLA8, POLE2, POLI, POLR1G, POLR2A, POLR2M, POLR3F, PPARD, PPEF2, PPIL1, PPP1R15A, PPP1R2C, PPP2R2A, PRDM4, PRELID2, PROK2, PSMA6, PSMB10, PSTK, PTGDR, PTGS2, PTP4A1, PTPRM, PTX3, PUS3, PXDC1, PYCARD, RAB13, RAB32, RAPGEF3, RAPH1, RAVER2, RBBP8, RBM11, RBM38, RBMS2, RBP7, RCAN1, RCBTB2, RCCD1, RCE1, RECK, RELL1, RGCC, RGS7BP, RIC1, RILPL1, RIMOC1, RIOK2, RITA1, RNASE2, RNASEL, RNF144B, ROPN1L, RPA4, RPP25L, RPS4Y1, RREB1, RSBN1L, RUFY4, S100A11, S100A12, S100A8, S100A9, SAMSN1, SAP130, SARDH, SC5D, SCGB3A1, SCML2, SCN1B, SCNN1D, SDF2, SEC24B, SELENOM, SELL, SEMA4A, SEMA6B, SEMA6C, SEMA7A, SERPINA1, SERPINB2, SERPINB8, SERTAD1, SGCD, SH2D3C, SH3TC1, SHC2, SHTN1, SIAE, SIPA1L2, SIRPB2, SIT1, SLC12A2, SLC16A10, SLC22A14, SLC23A2, SLC24A4, SLC25A17, SLC25A19, SLC25A20, SLC25A27, SLC25A29, SLC25A36, SLC25A44, SLC30A1, SLC35F2, SLC39A10, SLC41A2, SLC44A1, SLC6A3, SLC7A5, SLC7A7, SLC8A1, SLC9A7, SLF2, SMAGP, SMCO4, SMIM43, SMPD4, SNIP1, SNN, SNRK, SNX19, SNX7, SP1, SPC25, SPIB, SPINT2, SPIRE2, SPRED2, SPRY3, SRFBP1, SRRM2, SRSF12, SSBP2, SSTR3, ST3GAL6, ST6GALNAC1, ST6GALNAC2, ST6GALNAC3, STARD8, STBD1, STEEP1, STK36, SULT1B1, SUPV3L1, SYNJ2BP, SYPL1, SYTL5, TAFA2, TALDO1, TAMALIN, TANC2, TBC1D12, TBC1D16, TCEANC2, TDRD9, TESC, TET1, THEMIS2, THRA, TIGD3, TIMM13, TIPE2, TJP1, TLDC2, TLE1, TLR8, TM6SF1, TMC2, TMCC2, TMEM101, TMEM107, TMEM156, TMEM170B, TMEM171, TMEM186, TMEM229B, TMEM25, TMEM254, TMEM255A, TMEM60, TMEM65, TMEM69, TMEM79, TMPRSS5, TMSB4Y, TMT1A, TMTC4, TNFAIP2, TNFRSF8, TNFSF10, TNFSF14, TNNT3, TNS1, TOB1, TOB2, TP53BP2, TPM1, TPPP3, TPX2, TRAPPC6B, TRIM37, TRO, TROAP, TRPC1, TSPAN31, TTC16, TTC7B, TTC8, TUBA1A, TUBA3C, TUBB2A, TWF1, TWNK, TYROBP, UBALD2, UBE4A, UBL7, UBTD2, UBXN6, UHRF2, URB2, USP28, USP30, USP9Y, UTY, UVSSA, VAT1, VCAM1, VCAN, VIM, VIPR1, VIRMA, VIT, VLDLR, VSIG4, VWA8, WHRN, WNT1, WNT7A, WWTR1, XIAP, YIPF6, YPEL4, YRDC, YTHDF3, ZBED4, ZBTB1, ZDBF2, ZFP3, ZFP36L2, ZFY, ZFYVE9, ZHX1, ZKSCAN8, ZMYND15, ZNF136, ZNF157, ZNF16, ZNF189, ZNF25, ZNF285, ZNF322, ZNF385A, ZNF45, ZNF571, ZNF620, ZNF629, ZNF639, ZNF671, ZNF681, ZNF774, ZNF780A, ZNF853, ZNF93, ZNRF1, ZSCAN25, ZSWIM1, ZXDB
Column: 12935_2022_2703_MOESM2_ESM.xlsx-aGVHD_-_vs_HC-ID
Caption: without aGVHD, and 698 genes between aGVHD patients and healthy controls at minimum log (**2**)  Additional file 2: List of differentially expressed gene in RNA-seq

Paper: PMC9526319 (part 1 of 2)
